Paper: PMC11899078
Source: Rummagene, which extracts columns of genes from supplementary tables. Genes are given as human symbols even where the study used another organism, and not in the table's order.

Column: 13287_2025_4238_MOESM11_ESM.csv--Unnamed_0; 13287_2025_4238_MOESM11_ESM.csv--Gene
Genes (157): ACAA2 ACACB ACAP2 ACAT1 ACAT2 ACOT12 ADH1C ADH4 ADH6 ADK AFMID AGXT AGXT2 ALDOB AOX1 APOA1 APOC2 APOC3 APOM ARG1 ASNS ATF4 BRIP1 BUB1 BUB1B CA12 CA9 CACNB4 CARD11 CAT CBL CCNA2 CCNB2 CD36 CDA CDC20 CDCA8 CENPA CLSPN CPS1 CPT1A CREB3L3 CTSL CYP1A1 CYP1B1 CYP4A22 CYP8B1 DDC DERA DUOX2 ECHS1 EGFR EHHADH ENO1 ERN1 FABP5 FAHD1 FANCD2 FBP1 FNIP2 FOXM1 FTCD GAPDH GART GATM GCLC GLUD1 GLYCTK GPI GPX4 HAAO HADH HIF3A HJURP HK1 HPRT1 HSD11B1 IDH2 INMT INSR KIF2C LDHA LTB MAP1LC3B MAT1A MAT2A MGST3 MPC2 MYBL2 MYC MYCL NCAPH NDUFA1 NDUFA2 NDUFS7 NFE2L2 NFKB2 NGFR NOX4 NR2F1 OAT ODC1 OTC PAH PCK2 PDK4 PFKL PGK1 PHGDH PIK3CD PKLR PLK1 PPARGC1A PRKAB2 PSAT1 PTGS1 PTGS2 RAD51 RAD51AP1 RB1CC1 RBKS RGN RRM2 RUNX1 S100A1 SDHC SDSL SEC13 SERINC2 SHMT1 SHMT2 SLC1A5 SLC2A5 SLC3A1 SLC3A2 SLC7A11 SLC7A5 SMAD3 SPIB SREBF2 STAT3 TBK1 TDO2 TF TIGAR TK1 TLR4 TTR TXNRD1 TYMS UBE2C UPP1 UQCR10 UQCRQ VHL WNT2 XRCC2

Column: 13287_2025_4238_MOESM12_ESM.csv--Unnamed_0; 13287_2025_4238_MOESM12_ESM.csv--Gene
Genes (112): ACAA2 ACSM3 ACTA2 ADAM9 ADH1C ADH4 ADH6 AKR1B10 ALDOB ANGPTL4 APCS APOA1 APOA2 APOC2 APOC3 APOH ARG1 ARHGEF2 ATF4 ATOX1 C4BPA C6 C8A C8B C9 CAPN5 CASP4 CASP6 CAT CCNA2 CD36 CD44 CFH CFHR1 CFI CPB2 CPT1A CRP CTBP2 CXCL16 CYP1A1 CYP27A1 CYP2C8 CYP8B1 DLL4 EGFR EGR1 EPAS1 EPHX2 ERN1 FABP5 FAP FBP1 FGA FGB FGG FNIP2 GCNT1 GPC4 GREM1 HADH HKDC1 HMOX1 HSBP1 HSD11B1 HSP90AA1 ICAM1 IL18R1 IL1B KLKB1 KNG1 LIPA LIPC LOXL4 LTB MAF MET MFAP3 MKI67 MMP7 NDUFA1 NDUFC1 NOTCH1 NRIP3 OAS1 OGT PCCB PDHA1 PELI2 PLG PRAP1 PRKCA PROS1 PTGS2 PTPN12 RAC2 RELN SERPINH1 SIRT1 SKP2 SLC25A10 SLC2A2 SLC37A4 SRC TEK TGFB1I1 TLR4 TNFSF10 TRIB3 TXN2 UBE2N YWHAB

Column: 13287_2025_4238_MOESM13_ESM.csv--Unnamed_0; 13287_2025_4238_MOESM13_ESM.csv--Gene
Genes (136): ACAA2 ACACB ACAT1 ACAT2 ADH1C ADH4 ADH6 ADK AFMID AGXT AGXT2 ALDOB AOX1 APOA1 APOC2 APOC3 APOM ARG1 ASNS BUB1 BUB1B CA12 CA9 CARD11 CAT CBL CCNA2 CCNB2 CD36 CDA CDCA8 CENPA CLSPN CPS1 CPT1A CREB3L3 CTSL CYP1A1 CYP1B1 CYP4A22 CYP8B1 DDC DERA ECHS1 EGFR EHHADH ERN1 FABP5 FAHD1 FANCD2 FBP1 FNIP2 FOXM1 FTCD GART GATM GCLC GLUD1 GLYCTK GPX4 HAAO HADH HIF3A HJURP HK1 HPRT1 HSD11B1 INMT INSR KIF2C LDHA LTB MAP1LC3B MAT1A MAT2A MGST3 MPC2 MYBL2 MYC NDUFA1 NDUFA2 NFE2L2 NFKB2 NGFR NOX4 NR2F1 OAT ODC1 OTC PAH PCK2 PDK4 PFKL PGK1 PHGDH PIK3CD PKLR PLK1 PPARGC1A PRKAB2 PSAT1 PTGS1 PTGS2 RAD51 RAD51AP1 RB1CC1 RBKS RGN RRM2 RUNX1 S100A1 SDHC SEC13 SHMT1 SHMT2 SLC1A5 SLC2A5 SLC3A1 SLC3A2 SLC7A11 SLC7A5 SPIB SREBF2 STAT3 TDO2 TF TIGAR TTR TXNRD1 TYMS UBE2C UPP1 UQCR10 UQCRQ VHL WNT2

Column: 13287_2025_4238_MOESM14_ESM.csv--Unnamed_0; 13287_2025_4238_MOESM14_ESM.csv--Gene
Genes (98): ACAA2 ACSM3 ACTA2 ADAM9 ADH1C ADH4 ADH6 AKR1B10 ALDOB ANGPTL4 APCS APOA1 APOA2 APOC2 APOC3 APOH ARG1 ARHGEF2 C4BPA C6 C8A C8B C9 CAPN5 CAT CCL4 CCNA2 CD36 CD44 CFH CFHR1 CFI CPB2 CPT1A CRP CTBP2 CXCL16 CYP1A1 CYP27A1 CYP2C8 CYP8B1 EGFR EGR1 EPAS1 EPHX2 ERN1 FABP5 FAP FBP1 FGA FGB FGG FNIP2 GCNT1 GPC4 HADH HKDC1 HMOX1 HSBP1 HSD11B1 HSP90AA1 IL18R1 KLKB1 KNG1 LIPC LOXL4 LRP2 LTB MET MKI67 MMP7 MYLK NDUFA1 NDUFC1 NOTCH1 OAS1 OGT PCCB PDHA1 PELI2 PLG PRAP1 PROS1 PTGS2 PTPN12 RAC2 RELN SERPINH1 SIRT1 SKP2 SLC25A10 SLC2A2 SLC37A4 SRC TGFB1I1 TNFSF10 TXN2 UBE2N

Column: 13287_2025_4238_MOESM15_ESM.csv--Unnamed_0; 13287_2025_4238_MOESM15_ESM.csv--Gene
Genes (12): ADH1A ADH1B ADH1C ADH4 CARD11 LTA4H ODC1 OGDHL PDK4 PIK3CB RPS6KA1 SLC3A2

Column: 13287_2025_4238_MOESM16_ESM.csv--Unnamed_0; 13287_2025_4238_MOESM16_ESM.csv--Gene
Genes (12): ADH1C CD36 CD3D CXCL10 IHH KLF5 LGALS3 OAS1 PCK1 SPP1 TNFSF10 TRIB3

Column: 13287_2025_4238_MOESM17_ESM.csv--Unnamed_0; 13287_2025_4238_MOESM17_ESM.csv--Gene
Genes (10): ADH1A ADH1B ADH1C ADH4 CARD11 ODC1 OGDHL PDK4 RPS6KA1 SLC3A2

Column: 13287_2025_4238_MOESM18_ESM.csv--Unnamed_0; 13287_2025_4238_MOESM18_ESM.csv--Gene
Genes (11): ADH1C BCL2L1 CD36 CD3D CXCL10 LGALS3 OAS1 PCK1 SPP1 TNFSF10 TRIB3

Column: 13287_2025_4238_MOESM28_ESM.csv--Gene; 13287_2025_4238_MOESM29_ESM.csv--Gene
Genes (13): ADAM12 ADARB1 ARHGEF28 BDKRB2 CCN4 EREG GK IGFBP4 KYNU MT-CYB NFKB1 NRCAM PCNX1

Column: 13287_2025_4238_MOESM37_ESM.csv--Gene; 13287_2025_4238_MOESM38_ESM.csv--Gene
Genes (30): AFF3 ANO4 COL6A2 DACH1 DMD FTH1 HMGA2 IL1RAPL1 ITPRID2 KANK4 KIF26B LIMCH1 LSAMP MAP2 MEIS1 MLLT3 MT2A NHS NRXN3 NTNG1 PCDH15 ROR1 SHROOM3 SLIT3 SPOCK1 ST6GALNAC3 TANC1 TSHZ2 UNC5C UNC5D

Column: 13287_2025_4238_MOESM39_ESM.csv--Gene; 13287_2025_4238_MOESM40_ESM.csv--Gene
Genes (17): IL1RAPL1 KCNIP4 LSAMP PCDH9 PDGFRA PDZRN4 RBFOX1 RPL10 RUNX1T1 SAMD5 SLIT3 SPOCK1 TMEM117 TSHZ2 UNC5C UNC5D VAV3
